Gene lists read by software from the paper's tables and supplementary files (Rummagene). Names were converted to human gene symbols, whatever the organism studied; row order is not kept.

Genes (5): CGB8, CGB5, CGB7, LHB, FSHB
Column: main.nxml--Gene
Caption: substitution, but the data about the phenotypic consequences in the study participants is unavailable (**Table 4**)  Non-synonymous amino acid substitutions with unknown phenotypic consequenceFSHBLHBCGBCGB5CGB8CGB7

Paper: PMC2954307
